Paper: PMC10247987
Source: Rummagene, which extracts columns of genes from supplementary tables. Genes are given as human symbols even where the study used another organism, and not in the table's order.

Column: fphys-14-1118342.nxml--Protein; fphys-14-1118342.pdf-0-Protein
Caption: SLC26A9 (cystic fibrosis) (PINTO et al., 2021). No pathogenic SLC26A11 mutants have been reported (**Table 1**)  SLC26 family member-related diseasesSLC26A1SLC26A2SLC26A3SLC26A4SLC26A5SLC26A6SLC26A7SLC26A8SLC26A9SLC26A10SLC26A11
Genes (10): SLC26A1, SLC26A11, SLC26A2, SLC26A3, SLC26A4, SLC26A5, SLC26A6, SLC26A7, SLC26A8, SLC26A9
